Paper: PMC7102810
Gene lists read by software from the paper's tables and supplementary files (Rummagene). Names were converted to human gene symbols, whatever the organism studied; row order is not kept.

Column: main.nxml--Season_months
Caption: test, which showed that AML, HL, and neuroblastoma (NBL) had statistically significant seasonal differences (**Table 4**)  Seasonal difference analysis in newly diagnosed childhood malignancy by disease categoryAAALLAMLBTCMLCNSGCTHBLHLMDSNBLNHLNPcaRBLRTSarSUM
Genes (8): BCR, NUMBL, BTN1A1, POMT1, QPCT, RTEL1, LGALS1, TEAD1
